Gene lists read by software from the paper's tables and supplementary files (Rummagene). Names were converted to human gene symbols, whatever the organism studied; row order is not kept.

Genes (16): BPIFC, KCNA5, TRAF3IP3, CST1, RDH12, HRC, JCHAIN, IL7R, NLRC4, CXCR4, ZNF208, DAPL1, DEFA5, TSPAN1, TNIP3, NKX2-1
Column: fnagi-14-1029637.pdf-0-Unnamed_0

Genes (14): SLC6A3, DDC, LCE3D, IGLL5, CDSN, SPRR2G, SLC18A2, CYP4F22, ABCA12, ALOX12B, CD79A, TH, LCE2B, CD19
Column: fnagi-14-1029637.nxml--Gene_symbol
Caption: The scores of these hub genes are shown in Figure 6A; **Table 4**  The hub genes and their functionsLCE2BLCE3DCDSNSPRR2GLORTHDDCSLC6A3SLC18A2ALOX12BABCA12CYP4F22IGLL5CD19CD79A

Paper: PMC9685299
